Source: Rummagene, which extracts columns of genes from supplementary tables. Genes are given as human symbols even where the study used another organism, and not in the table's order.

Genes (5): CCR2, CCR5, CCR7, CD38, TIGIT
Column: EMS118450-supplement-Appendix.xlsx-Figure_6c_data-marker

Paper: PMC7610476
